Paper: PMC3599340
Gene lists read by software from the paper's tables and supplementary files (Rummagene). Names were converted to human gene symbols, whatever the organism studied; row order is not kept.

Column: 1471-2350-14-32.nxml--Ensembl_ID; 1471-2350-14-32.nxml--HNCN_symbol
Caption: screen for potential important genes for tumor progression. In summary, 1,104 tumor-specific variants and 6**2**  List of genes that contain somatic disruptive variants in both tumor samples in this studyMYH9EIF3DRBM23PSMA7COL1A1ST3GAL4HMGCRIGFBP2EPCAMBBS2RALYERGIC3BAIAP2L2ARPC1BERN2SLC25A38MUC4PABPC3ATP1A1PPIBSTAT6COL3A1LRRC63CSNK1A1LEWSR1TMED9RPL14LRP10MUC2GNB2L1MUC12―
Genes (31): ATP1A1 RPL14 RALY EIF3D MUC2 IGFBP2 COL3A1 EWSR1 MYH9 ERGIC3 MUC12 CSNK1A1L PABPC3 ERN2 HMGCR PPIB MUC4 LRP10 PSMA7 SLC25A38 BAIAP2L2 LRRC63 EPCAM COL1A1 TMED9 ARPC1B ST3GAL4 STAT6 RACK1 RBM23 BBS2
